Source: Rummagene, which extracts columns of genes from supplementary tables. Genes are given as human symbols even where the study used another organism, and not in the table's order.

Genes (5): CALCR, CTSK, GAPDH, TRAP, VASP
Column: MI2022-1625290.nxml--Targeted_gene
Caption: as the internal reference. The primer sequences used for qRT-PCR analysis are shown in **Table 1**  Primers used for quantitative PCRGAPDHc-FosNFATc1TRAPCTRCTSKDC-STAMPVASP

Paper: PMC9225892
